Gene lists read by software from the paper's tables and supplementary files (Rummagene). Names were converted to human gene symbols, whatever the organism studied; row order is not kept.

Genes (7): RPS17, RPS18, RPS19, RPS20, RPS21, RPS23, RPS24
Column: 12652_2022_Article_4360.nxml--Weight_sets_2; 12652_2022_Article_4360.nxml--Unnamed_4
Caption: the constructed model. Figure 3 displays the cumulative scores of the alternatives, while Table **5**  Priority order of alternatives for diverse weight setsS17S18S19S20S21S22S23S24

Paper: PMC9366135
